Paper: PMC6302491
Gene lists read by software from the paper's tables and supplementary files (Rummagene). Names were converted to human gene symbols, whatever the organism studied; row order is not kept.

Column: 12014_2018_Article_9215.nxml--Gene_symbol
Caption: A set of ~ 500 gene symbols showed Chi Square (χ2) values of ≥ **1**  Ovarian cancer specific proteins detected by fully tryptic peptides and/or fully tryptic phosphopeptides that show a Chi Square (χ2) value of ≥ 60Fully tryptic peptidesHPHPRSERPINA1ZNF91ZNF254C4B_2HPXF13A1LOC102723511ZNF253QSER1P4HA1GPC6LMNB2PYGBC4ANBR1CCNI2LOC101930455TRPM5IGSF1ALBITGB1CHD6SIRT1NEFMSKOR2C4BSUPT20HL1PLCE1CFBSRGNDGCR14SOWAHCDKFZp434P0729HEL-S-82pUSP45ST8SIA2RESTANKRD49GPR101TMC3TATPhosphotryptic peptidesCCDC148CPSF3MORN3NMINbla03646XTP11LOC101927572SMC5SEMA6BLOXL3SEZ6L2DHCR24RTTNDBR1ALCAMLOC401437BAI1NID2C6orf165FGARGS22OXER1ARHGEF25hCG_2031321FAM110BLOC102725271ORC1ORC1LVWA5B1KCNQ2DGKHPTGFRNCCDC37DKFZp686H14204ISL1GIMAP4LOC375295
Genes (69): ADGRB1, ALB, ALCAM, ANKRD49, ARHGEF25, C4A, C4B, C4B_2, CCDC148, CCNI2, CFAP100, CFAP206, CFB, CHD6, CPSF3, DBR1, DGKH, DHCR24, ESS2, F13A1, FAM110B, FGA, GIMAP4, GPC6, GPR101, HP, HPR, HPX, IGSF1, ISL1, ITGB1, KCNQ2, LMNB2, LOXL3, MORN3, NBR1, NEFM, NID2, NMI, ORC1, OXER1, P4HA1, PLCE1, PTGFRN, PYGB, QSER1, REST, RGS22, RTTN, SEMA6B, SERPINA1, SEZ6L2, SIRT1, SKOR2, SMC5, SOWAHC, SRGN, ST8SIA2, SUPT20HL1, TAT, TENT5A, TMC3, TPM3, TRPM5, USP45, VWA5B1, ZNF253, ZNF254, ZNF91
